Source: Rummagene, which extracts columns of genes from supplementary tables. Genes are given as human symbols even where the study used another organism, and not in the table's order.

Genes (41): PARP14, ATOSA, SPTA1, CCDC170, IRF6, POTEC, ITGAE, USP10, RNF43, MUC4, DNAH7, PABPC1, BCLAF1, COL14A1, MAN2B2, DDX43, GLI3, RBMXL3, NIN, RP1L1, HDAC2, TPSD1, COL6A2, KRAS, ARID1A, GNAS, SMAD4, RBM10, CR1, KMT2C, MOV10L1, NME8, PIK3CA, CDH13, AXIN1, DNAH3, SNCAIP, TP53, ATXN1, FLG, CDKN2A
Column: ncomms7744-s4.xlsx-MUTSIG_SigGenes-MutSig_Significant_Genes_p_0_1
Caption: Supplementary Data 3Summary of significantly mutated genes

Genes (32): ELFN1, CHST12, GNA12, GPER1, FAM20C, CHLSN, SUN1, CYP2W1, IQCE, MRM2, PSMG3, EIF3B, ADAP1, INTS1, COX19, BRAT1, MAFK, PDGFA, TTYH3, SNX8, AMZ1, LFNG, UNCX, MAD1L1, PRKAR1B, GET4, NUDT1, DNAAF5, ZFAND2A, GPR146, MICALL2, TMEM184A
Column: ncomms7744-s3.xlsx-GISTIC-AMP-Unnamed_6
Caption: Supplementary Data 2Data summary of CNV

Genes (18): SLC9A3, ZDHHC11, AHRR, NKD2, SDHA, LPCAT1, TPPP, TERT, EXOC3, SLC6A19, SLC6A18, SLC12A7, TRIP13, PDCD6, CEP72, BRD9, SLC6A3, CLPTM1L
Column: ncomms7744-s3.xlsx-GISTIC-AMP-Unnamed_7
Caption: Supplementary Data 2Data summary of CNV

Genes (31): PNPLA2, LMNTD2, TSPAN4, POLR2L, RNH1, TMEM80, RPLP2, ANO9, PIDD1, PKP3, CRACR2B, HRAS, B4GALNT4, PHRF1, SCT, CHID1, GATD1, IRF7, LRRC56, TALDO1, RASSF7, CDHR5, SIGIRR, AP2A2, SLC25A22, CEND1, PTDSS2, DEAF1, EPS8L2, CD151, DRD4
Column: ncomms7744-s3.xlsx-GISTIC-AMP-Unnamed_8
Caption: Supplementary Data 2Data summary of CNV

Genes (29): B4GALNT1, CTDSP2, COXFA4L2, AVIL, ATP23, INHBC, DCTN2, AGAP2, TSPAN31, KIF5A, CDK4, DTX3, LRP1, CYP27B1, INHBE, MBD6, ARHGEF25, EEF1AKMT3, SHMT2, OS9, GLI1, STAC3, METTL1, DDIT3, ARHGAP9, TSFM, R3HDM2, PIP4K2C, NXPH4
Column: ncomms7744-s3.xlsx-GISTIC-AMP-Unnamed_11
Caption: Supplementary Data 2Data summary of CNV

Genes (26): DVL1, PUSL1, AURKAIP1, PERM1, AGRN, PLEKHN1, B3GALT6, NOC2L, MXRA8, UBE2J2, SDF4, ISG15, TTLL10, SCNN1D, INTS11, CPTP, ACAP3, CCNL2, TNFRSF4, RNF223, C1QTNF12, TNFRSF18, C1orf159, KLHL17, HES4, TAS1R3
Column: ncomms7744-s3.xlsx-GISTIC-AMP-Unnamed_12
Caption: Supplementary Data 2Data summary of CNV

Genes (60): C8G, EXD3, AGPAT2, STPG3, SEC16A, FBXW5, LCN8, PNPLA7, RABL6, ENTPD2, CIMIP2A, LCN12, TMEM141, RNF224, NSMF, LCN15, ARRDC1, GRIN1, DPP7, EHMT1, MRPL41, DPH7, ABCA2, PTGDS, UAP1L1, EGFL7, TOR4A, TMEM203, ENTPD8, MAN1B1, NELFB, LRRC26, TUBB4B, DIPK1B, EDF1, PAXX, CLIC3, NOXA1, LCN10, ANAPC2, NOTCH1, RNF208, TRAF2, LCN6, AJM1, FUT7, PHPT1, ZMYND19, SSNA1, NPDC1, SLC34A3, SAPCD2, NDOR1, CACNA1B, TPRN, NRARP, LCNL1, CCDC183, CYSRT1, MAMDC4
Column: ncomms7744-s3.xlsx-GISTIC-AMP-Unnamed_13
Caption: Supplementary Data 2Data summary of CNV

Genes (13): FGF3, FGF19, TPCN2, MRPL21, LTO1, MRGPRD, IGHMBP2, MYEOV, TESMIN, CPT1A, MRGPRF, CCND1, FGF4
Column: ncomms7744-s3.xlsx-GISTIC-AMP-Unnamed_16
Caption: Supplementary Data 2Data summary of CNV

Genes (34): FAM234A, MSLN, HAGHL, NME4, RHBDL1, FBXL16, GNG13, WFIKKN1, WDR90, WDR24, NHLRC4, PIGQ, ARHGDIG, PRR35, MCRIP2, PGAP6, JMJD8, CIAO3, RGS11, CHTF18, CAPN15, RAB40C, METRN, ANTKMT, DECR2, STUB1, MRPL28, RPUSD1, AXIN1, RAB11FIP3, PDIA2, CCDC78, RHOT2, METTL26
Column: ncomms7744-s3.xlsx-GISTIC-AMP-Unnamed_19
Caption: Supplementary Data 2Data summary of CNV

Genes (34): MTSS1, GSDMC, TYW2, POU5F1B, RNF139, TATDN1, ZNF572, CYRIB, EFR3A, ATAD2, WASHC5, SQLE, ANXA13, SACK1A, FER1L6, FBXO32, TBC1D31, KLHL38, LRATD2, NTAQ1, C8orf76, ADCY8, HAS2, ZHX1, ZHX2, MYC, NSMCE2, ASAP1, TRIB1, FAM91A1, SNTB1, TMEM65, NDUFB9, DERL1
Column: ncomms7744-s3.xlsx-GISTIC-AMP-Unnamed_27
Caption: Supplementary Data 2Data summary of CNV

Genes (17): SCGB3A1, OR4F3, TRIM41, TRIM52, RACK1, CNOT6, OR2Y1, BTNL8, BTNL9, BTNL3, MGAT1, OR4F29, OR4F16, TRIM7, OR2V2, ZFP62, FLT4
Column: ncomms7744-s3.xlsx-GISTIC-AMP-Unnamed_29
Caption: Supplementary Data 2Data summary of CNV

Genes (70): ADARB1, SLC19A1, FTCD, RRP1, TMPRSS3, CRYAA, KRTAP10-6, RRP1B, YBEY, TFF2, TRPM2, KRTAP12-1, U2AF1, ABCG1, CBS, COL6A1, KRTAP12-4, COL18A1, KRTAP10-9, MCM3AP, TRAPPC10, KRTAP10-12, DIP2A, PCNT, PTTG1IP, HSF2BP, TSPEAR, KRTAP10-2, COL6A2, UBE2G2, PDXK, KRTAP10-10, C21orf58, TFF3, POFUT2, LRRC3, DNMT3L, LSS, PCBP3, KRTAP10-11, SLC37A1, SIK1, KRTAP10-1, KRTAP10-4, CSTB, ICOSLG, S100B, KRTAP10-7, KRTAP12-3, KRTAP10-8, GATD3, KRTAP10-3, AIRE, KRTAP12-2, PWP2, CFAP410, ITGB2, PKNOX1, KRTAP10-5, AGPAT3, PFKL, PDE9A, SUMO3, SLX9, SPATC1L, UBASH3A, NDUFV3, WDR4, RSPH1, TFF1
Column: ncomms7744-s3.xlsx-GISTIC-AMP-Unnamed_35
Caption: Supplementary Data 2Data summary of CNV

Genes (21): CIMIP2B, OR13J1, RUSC2, MSMP, GBA2, FAM221B, CREB3, TLN1, TESK1, CD72, SIT1, CA9, ARHGEF39, NPR2, HINT2, HRCT1, RGP1, TMEM8B, SPAG8, CCDC107, TPM2
Column: ncomms7744-s3.xlsx-GISTIC-AMP-Unnamed_36
Caption: Supplementary Data 2Data summary of CNV

Genes (6): CSN1S1, CSN2, STATH, PRR27, HTN3, HTN1
Column: ncomms7744-s3.xlsx-GISTIC-DEL-Unnamed_10
Caption: Supplementary Data 2Data summary of CNV

Genes (62): OR51M1, OR52R1, OR51V1, TRIM5, OR51T1, OR51F1, OR52A1, OR52N2, OR56A1, OR56B4, C11orf42, UBQLN3, HBD, OR51A7, OR51F2, OR51S1, TRIM22, OR52J3, MMP26, OR51I2, OR51L1, TRIM6-TRIM34, OR51B4, TRIM6, HBE1, OR51B6, OR51A2, OR52B6, TRIM34, OR51A4, OR51I1, TRIM68, OR56A5, OR52N4, OR52N1, OR52N5, OR52B2, HBG1, UBQLNL, HBB, OR52I1, OR51E1, OR51E2, OR51G1, OR51B2, OR52L1, OR52E8, OR56B1, OR51B5, OR51Q1, OR51D1, OR52A5, OR52D1, OR52E6, OR52H1, HBG2, OR52E4, OR52W1, OR51G2, OR52E2, OR56A4, OR56A3
Column: ncomms7744-s3.xlsx-GISTIC-DEL-Unnamed_39
Caption: Supplementary Data 2Data summary of CNV

Genes (23): ZNF99, ZNF98, ZNF429, RPSA2, ZNF492, ZNF714, ZNF431, ZNF91, ZNF738, ZNF43, ZNF675, ZNF208, ZNF726, ZNF708, ZNF493, ZNF254, ZNF100, ZNF676, ZNF257, ZNF681, ZNF729, ZNF724, ZNF430
Column: ncomms7744-s3.xlsx-GISTIC-DEL-Unnamed_40
Caption: Supplementary Data 2Data summary of CNV

Genes (8): ZBBX, BCHE, SERPINI2, SPTSSB, WDR49, SI, OTOL1, SLITRK3
Column: ncomms7744-s3.xlsx-GISTIC-DEL-Unnamed_42
Caption: Supplementary Data 2Data summary of CNV

Genes (10): TCF3, REEP6, MBD3, PCSK4, PLK5, UQCR11, ATP8B3, ADAMTSL5, MEX3D, ONECUT3
Column: ncomms7744-s3.xlsx-GISTIC-DEL-Unnamed_43
Caption: Supplementary Data 2Data summary of CNV

Genes (55): PCDHB14, PCDHA11, PCDHGA7, SLC25A2, PCDHGB5, PCDHB12, PCDHA3, PCDHA4, PCDHAC2, PCDHGA3, TAF7, PCDHGA4, PCDHA2, PCDHB13, PCDHGC3, PCDHB6, PCDHGA11, PCDHGA1, PCDHB5, PCDHA13, PCDHAC1, PCDHGA6, PCDHA9, PCDHGB7, PCDHGA2, PCDHB9, PCDHB16, PCDHB7, PCDHB11, PCDHA12, PCDHGB2, PCDHB10, PCDHB3, PCDHGA5, PCDHB1, PCDHB2, PCDHB15, PCDHGB3, PCDHGA12, PCDHGA10, PCDHGA9, PCDHGB4, PCDHA1, PCDHA6, PCDHGC4, PCDHGB6, ZMAT2, PCDHA8, PCDHB4, PCDHGA8, PCDHB8, PCDHGB1, PCDHA7, PCDHA5, PCDHA10
Column: ncomms7744-s3.xlsx-GISTIC-DEL-Unnamed_44
Caption: Supplementary Data 2Data summary of CNV

Genes (174): NEFM, FZD3, ARHGEF10, EGR3, FBXO25, C8orf48, C8orf58, FAM90A8, DEFA6, FAM86B2, PNMA2, FAM86B1, BMP1, PPP2R2A, CHMP7, FAM90A19, RHOBTB2, DEFB105A, PHYHIP, NUGGC, NAT1, CLDN23, NEIL2, FGF17, SOX7, STC1, HR, ADAM28, DEFA1B, ATP6V1B2, BLK, CLN8, DEFB103A, MCPH1, CCDC25, TNFRSF10B, CHRNA2, SPAG11B, PDLIM2, ESCO2, TUSC3, DEFA1, LPL, ZNF705G, SCARA3, EBF2, PRAG1, R3HCC1, VPS37A, DEFB130A, NEFL, DEFB135, ENTPD4, USP17L2, SLC39A14, TRMT9B, PTK2B, KCTD9, PNOC, KBTBD11, PRSS55, GNRH1, DEFB136, SLC25A37, LZTS1, LOXL2, MTMR7, MTMR9, ADAMDEC1, NKX2-6, MTUS1, CLU, TRIM35, MSR1, SLC35G5, PPP3CC, PCM1, ELP3, FAM90A10, PSD3, C8orf74, FAM90A18, FAM90A9, NUDT18, NPM2, PBK, TDRP, PIWIL2, ZNF395, ERI1, CSGALNACT1, INTS10, LGI3, DEFB104B, RP1L1, TNFRSF10C, GATA4, TNFRSF10D, FAM90A7, DEFB105B, FBXO16, EPHX2, ZNF596, MICU3, FGF20, CNOT7, ANGPT2, DEFB134, REEP4, BIN3, SCARA5, DEFB1, DEFB106A, PEBP4, STMN4, POLR3D, DEFB104A, SORBS3, LONRF1, ERICH1, AGPAT5, DEFB4A, PDGFRL, DEFB103B, FGL1, DOK2, EXTL3, DEFB107A, DMTN, ZNF705D, TNFRSF10A, ADAM7, SGCZ, CSMD1, SFTPC, OR4F21, MSRA, NAT2, NKX3-1, MFHAS1, DEFA3, DLC1, DLGAP2, GFRA2, XKR6, XPO7, DEFB109B, FAM167A, CDCA2, DEFB106B, CCAR2, PINX1, SPAG11A, MYOM2, CTSB, DEFA4, DOCK5, FDFT1, DEFB4B, DPYSL2, ADRA1A, TNKS, SLC18A1, FAM90A14, XKR5, SLC7A2, ZDHHC2, BNIP3L, ASAH1, SH2D4A, DEFA5, DEFB107B, PPP1R3B, FHIP2B
Column: ncomms7744-s3.xlsx-GISTIC-DEL-Unnamed_49
Caption: Supplementary Data 2Data summary of CNV

Genes (7): ADAMTSL2, MYMK, CACFD1, SLC2A6, DBH, FAM163B, SARDH
Column: ncomms7744-s3.xlsx-GISTIC-DEL-Unnamed_54
Caption: Supplementary Data 2Data summary of CNV

Paper: PMC4403382
